Gene lists read by software from the paper's tables and supplementary files (Rummagene). Names were converted to human gene symbols, whatever the organism studied; row order is not kept.

Genes (5): STAT1, STAT6, STAT4, STAT2, STAT3
Column: JIR2015-272359.nxml--STAT_protein
Caption: [3, 4, 6–8]. Each STAT family protein responds to a defined set of cytokines (**Table 1**)  Activators of STAT family proteins (adapted from Yu et al., 2009 [9])STAT1STAT2STAT3STAT4STAT5A and STAT5BSTAT6

Paper: PMC4496485
